Paper: PMC6140751
Source: Rummagene, which extracts columns of genes from supplementary tables. Genes are given as human symbols even where the study used another organism, and not in the table's order.

Column: ott-11-5777.nxml--Differential_proteins
Caption: MMP-8 and TSP1 were downregulated, while those of the rest of proteins were upregulated (**Table 3**)  Summary of the differentially expressed proteins between the two groupsAXLARTNAng2BMP7BDNFCCL28CR-1E-selectinIL-6IL-8MMP-8TSP1SHH
Genes (10): ARTN, AXL, BDNF, BMP7, CCL28, CRIPTO, IL6, MMP8, SELE, SHH
